Gene lists read by software from the paper's tables and supplementary files (Rummagene). Names were converted to human gene symbols, whatever the organism studied; row order is not kept.

Genes (8): C12orf57 C3 C6 C2 C5 C9 C4A C7
Column: 13068_2018_Article_1237.nxml--Coal_no
Caption: Table **6**  The stable isotope characteristics of CBM in different regionsC1C2C3C4C5C6Suzhou (deep)C7C8C9C10

Paper: PMC6128992
